Paper: PMC12847882
Source: Rummagene, which extracts columns of genes from supplementary tables. Genes are given as human symbols even where the study used another organism, and not in the table's order.

Column: 41531_2025_1238_MOESM1_ESM.docx-1-Gene; 41531_2025_1238_MOESM1_ESM.docx-2-Gene_Symbol
Genes (11): ABCA1 ABCG1 BASP1 KRT1 LGALS2 PTGDS SLA SLC25A20 SPON2 THBD TREM1
